Source: Rummagene, which extracts columns of genes from supplementary tables. Genes are given as human symbols even where the study used another organism, and not in the table's order.

Genes (1451): CDH3, SCARF2, CLIP2, CASP10, TGFBI, TIMP1, TPSAB1, ACTN4, SESTD1, PGF, IGF2R, PDCD1LG2, PADI4, TJAP1, CCL17, NDRG1, STK4, PLIN3, IL34, PTX3, PPP1R12A, IL1A, RCOR1, NCAN, ATP6V1D, KIFBP, TFRC, GNE, CBLN4, MAP4K5, IL1B, DKKL1, FABP5, SERPINB8, VEGFC, ADAMTS8, CNPY4, BCL2L11, SEPTIN9, RILP, ANGPTL7, GZMA, SDC4, CSF1, IL1RN, PLAU, KYAT1, CLEC1B, DLK1, IRAK4, GFAP, TIMP3, GKN1, MSRA, PLA2G1B, THY1, COLEC12, FOLR2, IL12B, MILR1, PDGFA, TCN2, CDH15, MYOC, IPCEF1, ECE1, SERPINA11, AGXT, PARK7, ACVRL1, CNTN4, ATXN10, CD4, TNFRSF13B, RNF41, PTPRF, ENTPD2, RTBDN, AMY2B, CD46, NT5E, WASF3, CKAP4, AMBN, RNASE3, ABHD14B, PM20D1, SPINT1, THOP1, CSTB, PPP1R9B, PARP1, DRG2, STX6, SLITRK6, DDC, RRM2, ODAM, CCL11, IL13RA1, SUMF2, DCTPP1, CRHR1, EGLN1, CD48, MSTN, PPP1R2, VEGFD, WIF1, FASLG, SFTPA2, NCAM2, IFNG, AFP, CTSC, NOS1, KIT, CD33, IGFBP7, ARHGEF12, RAB6A, ICAM3, FLRT2, SNCG, IRAK1, METAP1, SKAP2, CDNF, SMPDL3A, RAB37, DPP7, MFGE8, TP53, MMP12, APBB1IP, HGS, NGF, GALNT2, CDKN2D, SEMA4D, TNC, SELPLG, LAIR2, EIF4EBP1, GOLM2, AXIN1, TBL1X, AHSP, PREB, SPOCK1, NDUFS6, TNFRSF10C, EFEMP1, FUT8, FCRL5, GFOD2, DCTN2, RGMB, PRTFDC1, CEP20, SPINK1, PILRA, CHRDL1, LY96, ELOA, TBC1D23, CXCL16, PDCD6, CEACAM5, XRCC4, WASF1, CLEC7A, BTN3A2, MSR1, CXCL6, IL12RB1, MASP1, ICAM4, HBEGF, IL18R1, ICAM5, LRRC25, SPARCL1, MESD, GGH, SLC39A14, CCL14, IGFBP2, SRPK2, GCNT1, STAT5B, NXPH1, CCL16, GALNT7, TXNDC5, ADM, PRKCQ, ANXA4, AGR2, BRK1, ADAM15, LGALS8, DFFA, DNMBP, CD276, LILRB4, TNFRSF1A, SULT2A1, FLT3, PIGR, IL20RA, MMP3, SCARB1, GPC1, SLC16A1, MAX, SIGLEC15, SH2D1A, DKK4, THBS4, AMY2A, PLAT, SIGLEC1, VTCN1, MVK, MMP7, AHCY, TNFRSF10B, IL2RB, PLXNA4, HTRA2, TACSTD2, ASAH2, ARTN, CD69, CLPS, RASA1, CDH5, CXCL12, USP8, GLRX, ADAMTS16, SCG2, PROC, TNFAIP8, SPRY2, LYPD1, GLB1, ACAA1, CREG1, EFNA4, HAVCR2, CASP1, COL18A1, PRKAR1A, PRKAB1, FXYD5, MDK, ADAMTS15, IDUA, S100A16, CRKL, FAM3C, PLA2G15, CLSPN, DCBLD2, CD63, RTN4R, DDR1, GALNT3, CD109, MFAP5, ANGPTL2, LAMP3, LRPAP1, CD5, TNFSF11, HAVCR1, CRIM1, IL7R, JCHAIN, LEFTY2, HEXIM1, SIT1, DPP10, MDGA1, DDAH1, LTA4H, PLTP, TRAF2, ANGPT1, OGN, CEACAM3, MMP1, CERT1, TIGAR, THBD, PRKRA, CCL20, IL17A, IL5RA, CA4, MANF, GDF15, NID1, ULBP2, REG3A, CD27, PLA2G7, CALCOCO1, CRNN, ADCYAP1R1, CRH, ARSB, ENO2, DCXR, DNPH1, DRAXIN, OPTC, CA12, CRADD, SOD2, IL22RA1, NPM1, TGFBR3, PLXNB2, SLIT2, ATG4A, CTSZ, DNAJB8, EPCAM, CD274, KLK1, NCAM1, CCL7, CD6, SMOC1, ACAN, PILRB, ANXA3, GBP4, ADA2, EDAR, PPY, VSIR, CST3, CPXM1, CXCL8, LRP11, LYPD8, EPHX2, MZT1, GNLY, CCT5, BCAN, SAMD9L, TNFSF13, LGALS4, VASN, ZBTB17, FOSB, F7, ANGPTL3, MLN, FEN1, CD300LG, CTSV, ANXA10, AKR1B1, PTPRN2, CCL22, ALDH3A1, THBS2, CD300LF, NPPC, EIF4B, C2, SLAMF8, AGRN, SLC39A5, CD200R1, KLK12, EPS8L2, ERBIN, DCTN1, CLSTN2, CLEC14A, METAP2, PNLIPRP2, TGFB1, ERBB3, HK2, FMNL1, MET, LAT, ARSA, HS6ST1, IL1R1, BLVRB, PAM, NCR1, KLK13, CIAPIN1, CPVL, MSMB, MGLL, CEACAM1, SH2B3, PTS, TREM2, VTA1, NUDT5, FCGR2A, CD8A, CXCL3, IL19, RRM2B, NUDC, IL13, SERPINA12, EPO, CRIP2, RHOC, FKBP5, CD59, CSF3, NTF4, IL16, BLMH, LILRA5, TNXB, WAS, SEZ6L2, FYB1, PSMD9, LBP, NELL1, MPHOSPH8, DNAJB1, DUSP3, FGF2, CPPED1, PTN, IFNGR1, VWF, ACY1, TBC1D17, CNTN1, CDC27, GFRA1, GFRA3, ADGRB3, RGMA, CLEC6A, PLXNB3, FCRL3, BMP4, GDNF, FES, PTEN, SSC5D, CCL5, SIGLEC5, TNFRSF4, CCL18, ARHGAP25, F9, TNFRSF12A, CD207, HGF, FIS1, CHMP1A, TNFSF14, HSPB1, SIGLEC10, SPINK6, CCN5, CNTNAP2, VAMP5, TCL1A, CST6, SNAP23, LEP, AZU1, TNFRSF1B, FABP4, PMVK, WFDC12, FOLR1, ARG1, SPINK4, GAS6, BST2, CEBPB, SCARB2, IL10RA, KLRD1, SERPINB6, CTSS, LYPD3, INHBC, GFER, SSC4D, TANK, CASP8, CD1C, DAG1, CPB1, PDGFB, AOC1, PADI2, CNTN5, CA11, F3, IGSF8, FMR1, BACH1, TSPAN1, SCRN1, GHRHR, OSCAR, PAG1, CCN3, CDH6, RSPO3, SUGT1, F2R, HNMT, GHRL, ITGA11, KRT14, PPP3R1, CCL23, NUCB2, ADGRE2, GZMH, CHAC2, GGT1, NRP2, PAPPA, SPARC, FCRLB, CLEC4D, MAEA, CEACAM8, NRTN, NT5C3A, ERBB4, LSM1, DAB2, ALPP, TRIAP1, CXCL13, SPINT2, JAM2, TFF2, CD244, SPP1, BSG, HMOX1, CANT1, IDS, PRSS27, YES1, HARS1, ICAM1, NFATC1, FLT1, NAAA, NCF2, BID, ADGRG1, SCGN, TXNRD1, HAO1, FLT4, ITGB1BP1, NPPB, GUCA2A, IL17RB, EPHB4, TNFRSF21, CDON, GLT8D2, CXADR, SCARF1, IL4R, ITGAV, SELP, FRZB, CHRDL2, AMIGO2, ITGB5, PDP1, FCGR2B, ENPP2, TGFBR2, PPCDC, FKBP7, KIR3DL1, HSPG2, HMBS, SEZ6L, CD164, FGF19, TNFRSF9, WFIKKN1, BCR, LRP1, IGFBP4, PRTN3, CEACAM21, NSFL1C, GRN, CD14, FABP9, EGF, POLR2F, PPME1, IL7, S100A4, TYMP, CD177, CA9, CXCL11, PDGFRA, TNFRSF14, AREG, TST, CFC1, APOM, KEL, ENPP5, COMT, STX4, MEPE, TPT1, SULT1A1, LRRN1, MAPK9, SPINK5, HNRNPK, KLB, APOH, SORCS2, PLA2G4A, C1QTNF1, AMFR, CXCL1, TCL1B, ITGB6, VSIG4, DPEP2, MYO9B, FGF23, CA14, TNFRSF19, LILRB1, MEP1B, IDI2, TINAGL1, APP, ANKRD54, MAD1L1, BAIAP2, GPC5, HEBP1, DKK1, FGF5, DTX3, DUOX2, ANG, GZMB, DNAJA2, CNTN2, ENG, GBP2, DPEP1, CRIPTO, CCS, TNFRSF11B, IGFBP6, KRT5, CLEC4C, CRX, RUVBL1, SFRP1, SCARA5, TEK, PSIP1, ADGRE5, DSG4, CCL2, ICOSLG, FAM3B, CNTN3, NID2, TIMD4, TACC3, ITGA6, NBN, IGF1R, SRC, NELL2, GLOD4, MEGF10, MITD1, SPON2, MIA, BAX, ANGPTL1, OLR1, AIFM1, AOC3, CTSB, STX8, CC2D1A, DPP4, SLAMF7, CCL26, PSRC1, SMPD1, KLK8, CTSO, KLK14, EREG, TBCC, CD2AP, LTA, IKZF2, PRTG, PAMR1, AARSD1, FST, FCRL6, CCN1, ARID4B, TFPI, IL6ST, KIR2DL3, MRPL46, GRPEL1, PTGDS, TNR, QDPR, SHMT1, PNPT1, ROR1, FGFBP1, AIF1, PLXDC1, IL2, EPHA2, CLC, PEBP1, LAG3, RAB6B, PVALB, XCL1, TNFSF12, CD74, ADA, ASGR1, IL33R, LAIR1, CCL27, CLEC1A, FLT3LG, EDA2R, VNN2, CLSTN1, LYN, FXN, MAGED1, MATN2, GALNT10, ADAM22, DPY30, ATP5PO, TSHB, PTH1R, OSM, TFF3, NINJ1, CD160, BST1, CXCL14, IL6, CNDP1, PDCD5, IL32, NPY, PON2, IL6R, LAT2, WWP2, LGALS1, CHEK2, MAPT, CA1, ESAM, AK1, CD38, MSLN, NFATC3, IL17C, NTRK2, TAFA5, SELE, SEMA4C, DSG2, CD28, MEGF9, GLO1, CTSH, INPPL1, CD163, CD34, SCGB3A2, OMG, NOS3, CRLF1, VASH1, DIABLO, MMP8, IL17D, B4GALT1, PTPN1, AXL, CD99L2, DBNL, DCN, CXCL17, TBC1D5, IRAG2, LILRB5, ARHGAP1, CDSN, PAEP, IL11, TPP1, IL18BP, STAMBP, FCRL2, CDC37, PPIB, FGFR2, CGREF1, NADK, CES2, NPDC1, CST7, FCN2, F11R, CTSL, LAMA4, PSG1, IL4, PAK4, EIF5A, RARRES2, GPR37, TXNDC15, CDH1, TDRKH, CTSF, DCTN6, MGMT, MNDA, ISM1, HSD11B1, MTPN, VAT1, CEP164, HSPA1A, OXT, ALCAM, MERTK, ITGA5, LY6D, IL5, PDLIM7, GPNMB, LILRA2, GGA1, C2CD2L, ICA1, FBP1, ITGAM, MPO, KLRB1, COL4A1, LIF, CELA3A, PODXL, HDGF, CPA2, ZBTB16, GSTA3, IGSF3, TNFRSF6B, BPIFB1, EPHB6, MAP2K6, GP6, DARS1, CGA, YTHDF3, IGFBP1, S100A11, MATN3, AMN, ILKAP, ACTA2, APLP1, GSAP, GCG, CA3, PRCP, CAMKK1, PON3, CXCL5, CASP2, DNER, SOD1, ENTPD6, KIRREL2, KDR, TP53INP1, VSTM2L, CD22, NPTXR, PSPN, RAD23B, ATF2, EIF4G1, LEPR, LAYN, WNT9A, PFKFB2, ANPEP, CDHR2, SLC27A4, CLEC11A, DOK2, DPT, VPS53, AKT3, EZR, ERP44, MAP3K5, MIF, KRT18, GOPC, SOST, ART3, PKLR, ITGB2, PRDX1, IL15RA, PEAR1, TGFA, COL1A1, IGFBP3, SIGLEC6, AMBP, IL1R2, SIRT2, RBP2, PHOSPHO1, LY75, LSP1, EPHA10, SMOC2, RNASET2, CALB2, IQGAP2, GSTP1, LAP3, TNFSF13B, BTC, KYNU, LXN, FKBP1B, CD79B, KITLG, PLIN1, HAGH, FURIN, EDIL3, REG4, CHI3L1, MMP10, XPNPEP2, ISLR2, LIFR, DPP6, SORD, MZB1, CCL13, ST3GAL1, PDGFC, PSMA1, BGN, KLK6, ADAMTS13, ST6GAL1, ERBB2, WFDC2, TRIM21, MPI, MB, WARS1, NUB1, MANSC1, FOXO1, BAG3, PDCD1, SORT1, IL15, CA2, MFAP3, CDHR1, CST5, ADH4, CNPY2, NTRK3, BAG6, PSMG3, CD58, PDGFRB, GMPR, INPP1, BCAM, ESM1, CD40LG, LPO, HYAL1, SKAP1, SEMA3F, PCDH17, CLUL1, ITIH3, DLL1, BTN2A1, VCAN, PRSS8, CD70, LYAR, CORO1A, KCNIP4, LY9, SLITRK2, TNFRSF10A, ENTPD5, IL18RAP, ROBO1, CCL4, ACOX1, LHB, SMAD5, MED18, TREML2, CHGB, PQBP1, NECTIN2, PECAM1, ATP6AP2, OGFR, PCOLCE, BOC, RSPO1, APEX1, ATP5IF1, SMARCA2, NRCAM, IL1RAP, MCAM, VEGFA, TGM2, NCS1, OMD, LHPP, ACE2, CA6, COL6A3, UXS1, S100A12, DSC2, CD209, RWDD1, SCGB1A1, CALCA, KLK10, CRTAM, CDCP1, SERPINA9, NECTIN4, CCN2, FABP6, NUDT2, SETMAR, MUC13, BIN2, FLI1, PIK3IP1, CTRB1, CD55, TSLP, NRP1, LAMP2, FAP, ENAH, VIM, SUSD1, JUN, CNST, CEP43, NOTCH3, ACP6, NBL1, RP2, MUC16, COX5B, REG1B, STC2, DGKZ, FKBP4, ALDH1A1, NAMPT, SMAD1, RIGI, BANK1, SSB, TFF1, CCL3, SF3B4, FCRL1, LGALS9, PLPBP, CRELD2, GRK5, SIAE, TIMP4, USO1, PSME2, TNFRSF8, FCGR3B, NCLN, CLEC4G, P4HB, PXN, SIGLEC7, ING1, LGALS3, RGS8, PCSK9, SERPINB9, VMO1, THPO, SIRPB1, C1QA, TRIM5, CD300C, RABEPK, GGT5, STK24, IL24, CALB1, B4GAT1, WFIKKN2, CHIT1, HSPB6, STXBP3, RBKS, BAMBI, CCN4, EPHA1, SLAMF1, CCL21, CRISP2, HPCAL1, KAZALD1, CRACR2A, MPIG6B, TNFRSF11A, CD93, ADAM8, NTF3, STK11, FAS, COL9A1, CES3, MOG, UBAC1, NFASC, TNFRSF13C, IKBKG, TIE1, GP1BA, FCER2, CTF1, CLEC10A, ACP5, FCAR, GP2, DAPP1, OBP2B, CD83, GUSB, C4BPB, CPE, ENO1, CLTA, ENPP7, CR2, PROK1, VWC2, REG1A, ANGPTL4, CD302, HYOU1, NCK2, GDF2, ANXA11, SCG3, TARBP2, ABL1, GPKOW, SFTPA1, SERPINE1, PGLYRP1, ITGB1, LTBR, TLR3, EBAG9, ROBO2, EFNA1, CX3CL1, AGR3, LRIG1, HMOX2, IL18, VWA1, CD99, ICAM2, PTPRS, SCAMP3, CES1, SUSD2, TIA1, FUS, IFNL1, LTBP3, EGFR, L1CAM, PLAUR, FGR, S100P, DKK3, FADD, CHL1, HBQ1, RET, LILRB2, CDH17, PRDX6, TPMT, LPCAT2, FOXO3, ADGRG2, GFRA2, RETN, GYS1, COMP, MCFD2, CAPG, SERPINB1, FHIT, PTPRM, MME, IL17F, CXCL10, CARHSP1, ANGPT2, TMPRSS15, CTRC, CA13, SIRT5, CA5A, IL3RA, ITM2A, SNAP29, IL10, PTK7, CRHBP, CLEC4A, APRT, KLK4, CCL19, UMOD, BIRC2, NME3, CCL8, KRT19, KLK11, MMP13, CTSD, CCL24, PRDX5, NFKBIE, PVR, SFTPD, PRDX3, PRL, CLPP, TMSB10, CD84, MAVS, OSMR, FABP2, IL17RA, CRTAC1, TNF, METAP1D, IFNLR1, SDC1, NOMO1, NOTCH1, AKT1S1, QPCT, CSF2RA, LTBP2, SRP14, SNX9, FSTL3, CLMP, RBP5, LACTB2, IL33, PIK3AP1, RARRES1, MMP9, GH1, MARCO, LBR, FABP1, REN, CXCL9, CD300E, PSME1, IL10RB, IVD, SCLY, AKR1C4, NPTX1, STX16, HCLS1, ADAM23, RELT, SCP2, CCL28, CPA1, ATP6V1F, CCL25, VCAM1, PFDN2, ATOX1, LGMN, CETN2, TBCB, GH2, FGF21, PRELP, TFPI2, PTPN6, XG, CD40, IL36R, PODXL2, DSG3, CEP85, CCDC80, CDHR5, IGFBPL1, SERPINB5, NMNAT1, TMPRSS5, CD200, ITGB7, IMPA1, FOLR3, CDH2, COPE, TPPP3, TNNI3, CASP3, CCL15, AGER, SPON1, PPM1A, RASSF2, IFNGR2, GPA33, VSTM1, NPTN, STIP1, PLA2G2A, CLEC5A, TNFSF10, HSP90B1, TYRO3, BMP6, CDKN1A, CBLIF, STC1, LPL, GSTA1, FUCA1, LDLR, DECR1, NEFL, LTO1, RABGAP1L, GAL, TXLNA, HPGDS, SIGLEC9, VPS37A, LCN2, IL20, ANXA5, EGFL7, RANGAP1, PCDH1, SLAMF6, IL2RA, PBLD, FETUB, PRSS2, SIRPA, DBI, CPM, ARNT, PLA2G10, PI3, AGRP, HS3ST3B1, GRAP2, SEMA7A, ITGB1BP2
Column: Datasheet2.xlsx-S2_Protein_Summary-Supplementary_Table_2_Protein_metadata_and_distributions_in_the_study_population

Genes (1449): PLIN1, FGFBP1, NPPC, JUN, CLEC14A, F7, IL1RN, PIGR, CLEC4A, NID1, ANGPTL4, TACSTD2, CASP2, BCL2L11, VEGFD, CLEC4D, PTPRM, LILRA5, HYAL1, SEPTIN9, BGN, SLC39A5, DDC, TIGAR, CNPY2, ASAH2, AMBN, PDGFRB, CALB2, FETUB, CTSH, EZR, CEACAM5, IL16, CA4, SMPDL3A, IL2RA, KITLG, NPPB, LPO, RAB37, PXN, SPARCL1, TNFAIP8, GP1BA, EDA2R, ICA1, SUGT1, DNAJB8, KCNIP4, EBAG9, IL32, TSHB, APEX1, SOD1, NCLN, TST, PRSS8, GZMB, HMOX1, CHIT1, PEBP1, FMNL1, DKK3, CES3, PTS, BPIFB1, CNTNAP2, ICAM1, PQBP1, VPS53, ADAMTS13, CCL23, BMP4, DCTN1, EFNA4, IL17C, HGF, ADCYAP1R1, CEBPB, IL34, VTCN1, GPA33, CDCP1, ANG, TIA1, ADAM15, KLK12, CD274, KRT19, TCL1B, KIR3DL1, VTA1, PLXNB3, CHI3L1, PGF, CEACAM21, SMAD5, CRTAC1, SERPINA12, SIGLEC1, MRPL46, IGSF3, DNMBP, NINJ1, EPS8L2, PVALB, HDGF, CNPY4, SPARC, HMOX2, CGA, GFRA1, WASF1, AMFR, CBLIF, IL18BP, ICOSLG, ATP6V1F, CD40, ATP5PO, YES1, EPHB4, FOLR1, CA6, SPRY2, NECTIN4, CEACAM1, VPS37A, SEMA4C, STX8, MIA, MET, ART3, LAT, TNFRSF10B, CD14, KEL, DDR1, ANPEP, CLEC1B, PSMA1, NADK, DAG1, BCAN, DECR1, SFTPA1, IL1R1, IL1R2, TFPI2, GPKOW, PROC, LY75, CTRC, TDRKH, PCSK9, RAB6A, CD93, KLRB1, NPTN, ACOX1, MEP1B, OMG, CC2D1A, ENTPD6, RRM2, KRT5, FURIN, F11R, XCL1, HSPB1, APOM, MAPK9, NFATC3, ADAM22, CDH1, INPP1, DPEP2, NOS3, ANXA4, IL3RA, ADA, ADGRG1, FCRL1, TNFRSF6B, PLAT, NRP1, INPPL1, APLP1, ITGB5, GLOD4, NAAA, ITGB7, DKKL1, CXCL5, GLO1, MANF, CD8A, TREML2, IL6R, PLAUR, TNFRSF11A, COL18A1, CA12, S100A4, FAM3B, PRKAR1A, LILRA2, CHGB, IGF1R, GLT8D2, CLEC7A, LTA, FSTL3, MCAM, THPO, IL17A, CDH15, CCL15, LGALS4, TREM2, PRKRA, MAD1L1, MEGF9, FABP5, CAMKK1, FGR, WIF1, FLT4, LAIR1, TSPAN1, VASN, MDGA1, PLXNA4, VWF, HK2, TNFRSF9, PPME1, NAMPT, SEZ6L, DNAJB1, HNMT, PLA2G15, CDKN1A, HEBP1, LAT2, TANK, CA5A, ANGPT1, FGF5, GGT5, SCG2, CKAP4, MYO9B, PAEP, ADH4, MILR1, AMY2A, MLN, KLK11, NELL1, PLTP, TNFSF13B, CEP20, METAP2, CLEC4C, PRDX3, LAIR2, JCHAIN, GSAP, SIRT5, METAP1, MFAP5, GZMA, OSM, EIF4EBP1, KIR2DL3, SERPINE1, SESTD1, VIM, THBD, FCN2, CX3CL1, SAMD9L, RET, CDH6, CHL1, PRKAB1, MSR1, VCAM1, SUSD2, FCGR3B, CARHSP1, EGFL7, CNTN2, LYPD1, CD74, NME3, IGFBP1, CAPG, ATP5IF1, CDC37, CCN2, ICAM4, HSPA1A, TMPRSS5, GDNF, IL7R, RETN, PKLR, ARG1, CXCL12, DSG2, FIS1, DNAJA2, AMIGO2, REG4, SIGLEC9, CSTB, MCFD2, PSME2, ARHGAP25, EPHA1, CD209, LEFTY2, SF3B4, SH2D1A, LY6D, XPNPEP2, REG1A, DCXR, CCN1, TPMT, LBP, ERBB3, STX16, SLC16A1, TP53INP1, FKBP4, PROK1, INHBC, CALCOCO1, FKBP7, MZB1, AGR3, CTF1, PSMG3, NCAM1, MAP2K6, GCNT1, PCDH17, FABP9, RARRES2, S100A12, CD99L2, CRHBP, RHOC, DCN, DCTPP1, ABL1, PTPRF, BRK1, CPPED1, PARK7, MED18, FABP6, SEMA4D, IL15, COLEC12, TNFSF12, CCL14, COL1A1, ARSB, SCGN, SLC39A14, ATOX1, STK24, CALCA, NSFL1C, PIK3AP1, RARRES1, SNCG, NT5C3A, CD109, SPOCK1, SCAMP3, TRIM21, HTRA2, TGM2, IL15RA, TRAF2, CNTN5, SIT1, NMNAT1, ADM, NT5E, FCGR2B, SNAP23, LRP11, BAX, PDLIM7, BAG6, HSPG2, PADI2, COL4A1, DUOX2, ACAN, CCL19, MFAP3, HS6ST1, FBP1, QPCT, CDNF, OGFR, CD5, ANXA10, CXADR, DSG4, LGALS8, MAP3K5, SCGB3A2, TGFBR3, TXNDC15, TFF2, CA3, GFRA2, SNAP29, REN, CASP3, CST6, RABEPK, ANGPTL3, RSPO3, IFNLR1, ITGA11, SIRPB1, CHAC2, NTRK2, ANGPT2, ADGRG2, CDHR2, WFIKKN1, DRAXIN, RTN4R, MSTN, PTGDS, VWA1, GSTP1, SIGLEC10, PCDH1, LTO1, FUS, ROR1, IL1RAP, CD300LF, SRPK2, IDUA, OSCAR, WASF3, OMD, GPNMB, IL7, SIAE, MMP13, CLUL1, HGS, GPR37, CTSS, BACH1, TNFSF11, ERP44, FLI1, AKT1S1, ROBO1, ANXA3, DPP6, FGF19, SULT1A1, DKK4, FOLR2, IL11, ITGAV, IL10RA, PPP1R9B, TNFRSF21, IL20RA, KIT, NEFL, ENO1, PTX3, GALNT10, IQGAP2, CRELD2, MMP12, COL6A3, TXNRD1, GCG, ADGRE2, WARS1, TNFRSF13C, CXCL13, TNFRSF1A, PFDN2, SORT1, EIF4B, LILRB1, IL2RB, KDR, CEP43, EREG, IL22RA1, CFC1, CD58, IL5, S100P, EPO, CRIM1, BLMH, LY9, SELPLG, RWDD1, PON2, RRM2B, CA11, CTSC, KLK10, IFNG, NRCAM, ICAM5, SCP2, SKAP2, TPSAB1, CDON, TNR, NELL2, CD99, IGFBPL1, FHIT, BLVRB, FEN1, VSIG4, PLPBP, ESAM, PTPRS, SMOC2, EFNA1, RGMB, CLEC11A, LSP1, DARS1, NUDT2, SOD2, NCAM2, SERPINA11, RBKS, RNASET2, CD83, TARBP2, MATN2, USP8, CREG1, FLT3, CLC, IRAK1, IPCEF1, CCN3, JAM2, CHRDL1, TNXB, ITGB2, CA13, ADAMTS16, CCL11, STAMBP, GALNT3, SCG3, DAPP1, CCL7, TXNDC5, LYN, DSC2, CCS, BANK1, PSME1, SCARB1, IL17D, KRT18, DCBLD2, IGFBP2, FCRL5, PPIB, BCAM, RASA1, HYOU1, MASP1, CTSF, TBC1D17, PRL, XRCC4, IL17F, IDS, CXCL1, CERT1, TFF3, WAS, GH1, CXCL6, GHRHR, TNF, TRIM5, AOC3, GHRL, LRIG1, PSMD9, TFF1, CD300C, CRNN, ERBIN, GFRA3, GBP2, PFKFB2, CCL18, PNPT1, IL12RB1, CLEC1A, ITGAM, NCR1, AXIN1, KIFBP, MNDA, L1CAM, TP53, CA2, CEP85, CTSL, ARHGEF12, GZMH, COMT, GRAP2, ATP6AP2, CCT5, FLRT2, GLB1, IL13RA1, IL17RB, SORCS2, IL5RA, KIRREL2, CDHR5, DNPH1, FASLG, WFIKKN2, ANGPTL7, CRIP2, TNFSF10, CDH3, S100A16, FYB1, MPI, ARNT, FCRLB, IGSF8, OLR1, CES2, PLAU, CCL16, CD163, IL2, SIRPA, F3, CNST, BIN2, LTBR, DBNL, LRP1, PLA2G2A, VEGFC, PPY, TGFB1, HMBS, ALPP, BSG, LHB, CELA3A, ING1, ACTA2, CCL25, ODAM, ADAM8, LAMP3, PAPPA, KYNU, CD70, GH2, EDIL3, NXPH1, THY1, PAG1, NCS1, RP2, CTSB, ADAM23, NID2, RAD23B, DRG2, REG1B, COX5B, ACY1, CST5, ATG4A, IL18RAP, ITGA5, AGXT, XG, FXYD5, LGMN, CD79B, EDAR, PGLYRP1, PILRB, CD33, OPTC, ACP6, HAVCR1, GFOD2, SCLY, TBC1D5, TNFRSF8, BST1, F2R, APP, CD244, AZU1, LDLR, CD207, CD4, SPON1, NRTN, KLK13, DNER, TNC, NUCB2, CD38, CGREF1, CCL8, ANXA5, SFTPD, CLSTN2, CD200, CLPP, CD28, SELP, MSRA, NOMO1, CD46, NTRK3, STK11, SCARF1, DOK2, CHEK2, PM20D1, VAMP5, SIGLEC7, EPHX2, PRDX6, IFNGR1, CD63, LGALS9, HAGH, IL33, NBN, TSLP, SULT2A1, NDUFS6, NPTX1, ATF2, ITGA6, PDCD5, GUSB, CXCL17, PLA2G10, IL6ST, CRHR1, SDC4, MMP10, SERPINB6, FAM3C, MPHOSPH8, LPCAT2, GP2, HBEGF, PRELP, FUCA1, CASP10, PRDX5, CLEC10A, TCN2, AARSD1, HEXIM1, PAK4, APBB1IP, CCL4, HCLS1, CD1C, ATXN10, TYMP, CRLF1, KAZALD1, HPCAL1, CCN5, SMOC1, SFRP1, TNFRSF13B, LIFR, GFAP, CCL26, FGF21, ITGB1, GAL, LEP, PEAR1, LRPAP1, LILRB4, FCRL3, ULBP2, CTSZ, CXCL9, IGFBP4, DPP4, PON3, IKBKG, SEMA3F, AIF1, C1QA, SCRN1, GDF2, NUDC, REG3A, CCL27, KYAT1, SLAMF7, NFASC, CDSN, SRC, IL10, IDI2, NGF, NPY, HPGDS, MIF, PIK3IP1, CCL20, FOLR3, PLIN3, NOTCH1, RTBDN, SEZ6L2, GALNT2, ACE2, ITGB1BP1, ENTPD2, CD22, BTC, EPHB6, PSIP1, CRIPTO, CTSO, AKT3, BAMBI, ELOA, LIF, MUC16, BMP6, PRCP, SPINK4, PDGFRA, DDAH1, BAG3, KLB, MDK, P4HB, BTN2A1, LSM1, MPIG6B, AMN, CXCL14, ALCAM, ITIH3, CD300E, TBCC, ACP5, LXN, LGALS3, NPTXR, MMP3, EFEMP1, TFPI, MERTK, HAO1, NPDC1, FGFR2, LTBP3, PTH1R, CBLN4, TFRC, KLK14, WFDC12, VCAN, MEGF10, GP6, GGH, FOSB, SIGLEC6, CRISP2, STK4, FXN, AKR1B1, MME, ST6GAL1, DSG3, ICAM2, DKK1, SCARB2, FCRL2, CD302, RNF41, RIGI, HSD11B1, CD160, SORD, RABGAP1L, ADAMTS15, PDP1, LILRB5, CPM, MATN3, EGLN1, MOG, PLXDC1, NRP2, VASH1, TNFSF14, TYRO3, PBLD, RASSF2, SERPINA9, CEACAM8, GPC5, ENG, RNASE3, CTSD, CXCL3, SSC4D, AKR1C4, CA14, IL10RB, ST3GAL1, IVD, LEPR, SPINK6, PECAM1, LILRB2, PNLIPRP2, MMP7, FRZB, VAT1, UXS1, VSTM1, CCDC80, CCL13, CRH, PAM, GOLM2, IL6, TIMP1, MAPT, TPP1, GKN1, ARHGAP1, PDGFC, CD200R1, ISLR2, FUT8, PRSS2, CRKL, GALNT7, DTX3, ALDH1A1, LPL, IL13, TIMP4, TNFRSF1B, CD59, ECE1, PLXNB2, FST, MANSC1, CD177, DCTN2, IFNL1, RGS8, MB, EPHA2, GFER, IFNGR2, ENTPD5, SIGLEC5, AGRN, CCL17, BTN3A2, FABP4, ARSA, SERPINB9, LHPP, ENPP2, THOP1, LAMA4, PSPN, IGFBP3, CORO1A, SIRT2, GUCA2A, OSMR, LY96, PSRC1, ARTN, NECTIN2, IL18, ADAMTS8, LYPD3, FABP2, PODXL2, CST7, GPC1, CD48, PRKCQ, OXT, GRK5, SERPINB5, LBR, PTPN1, MAEA, RILP, MESD, CD164, GDF15, DPEP1, BAIAP2, CLSPN, GOPC, CCL2, AMBP, SPINT2, PDGFA, CRADD, BIRC2, LYPD8, TMPRSS15, VSIR, VWC2, FCRL6, CLPS, IL1B, LAP3, STC1, CCL28, CXCL11, PDCD1, NOTCH3, CEP164, SFTPA2, CEACAM3, TNFSF13, NBL1, ANGPTL2, CR2, ARID4B, MSMB, PLA2G4A, CLMP, MEPE, ZBTB16, PRDX1, CLSTN1, FES, STXBP3, PTN, FABP1, SLITRK6, SHMT1, THBS2, CD6, TEK, MMP1, CD55, CHRDL2, CCN4, HBQ1, PTEN, GLRX, IGF2R, PREB, AGR2, AFP, TGFBR2, SLAMF8, MYOC, NCAN, PTPN6, FGF2, VMO1, CA1, SLAMF6, MUC13, ATP6V1D, IRAG2, SIGLEC15, PDCD1LG2, IKZF2, FCGR2A, FAS, RSPO1, CD40LG, IGFBP7, YTHDF3, CD84, ADGRB3, TJAP1, SLITRK2, CLEC5A, TNFRSF14, NOS1, IL18R1, WNT9A, IL12B, IL24, SERPINB1, MZT1, MFGE8, CRACR2A, IL1A, CALB1, RCOR1, LTBP2, CDHR1, CA9, CXCL10, SERPINB8, WFDC2, ZBTB17, LGALS1, CDH17, PTK7, STIP1, RBP5, DLK1, AMY2B, TIMP3, ANGPTL1, EIF4G1, CPA1, FMR1, FLT3LG, AGRP, TAFA5, IMPA1, TLR3, ENAH, QDPR, SRP14, BID, RUVBL1, PPP1R12A, AK1, SKAP1, ACAA1, CD69, TBCB, ERBB4, C1QTNF1, TBL1X, CIAPIN1, CST3, SPINK1, MGLL, LCN2, PPCDC, CANT1, CD276, SPINT1, ANKRD54, CD27, ERBB2, MAVS, CPE, CNTN4, KLRD1, LAMP2, EIF5A, CCL21, TNFRSF11B, HNRNPK, STX6, LACTB2, TIE1, SSB, CPXM1, FCAR, TGFA, NUDT5, DIABLO, LAYN, POLR2F, ISM1, GYS1, ICAM3, PDGFB, ENO2, PRTFDC1, C4BPB, NUB1, DFFA, HARS1, KLK8, MAGED1, AOC1, SSC5D, RAB6B, UBAC1, EPCAM, ASGR1, ADA2, ENPP7, ITM2A, IL4R, CPA2, PMVK, IL20, IGFBP6, C2CD2L, CNTN1, IRAK4, CASP1, TRIAP1, TXLNA, CETN2, CD34, CTRB1, ITGB1BP2, PVR, COPE, SOST, NTF4, SCGB1A1, PODXL, C2, HAVCR2, ALDH3A1, CASP8, SLC27A4, CD2AP, PLA2G7, CES1, TNNI3, DPP10, CDC27, CCL5, CD300LG, COMP, MMP8, PRTG, CNTN3, TPPP3, AHSP, DLL1, PTPRN2, CCL3, APOH, SNX9, CXCL8, PAMR1, BOC, CLTA, LTA4H, TIMD4, DPP7, IL17RA, SEMA7A, STC2, SETMAR, GRPEL1, LRRN1, FGF23, SLAMF1, AREG, MGMT, CRTAM, FCER2, TACC3, NFATC1, PPP3R1, B4GAT1, HSP90B1, SUMF2, MPO, CPB1, SPON2, CPVL, TNFRSF10A, CNDP1, FKBP1B, GAS6, GSTA3, PARP1, DAB2, HSPB6, DPY30, ENPP5, SPINK5, NCK2, ESM1, TCL1A, CLEC6A, MITD1, DCTN6, TNFRSF12A, SMARCA2, IL4, UMOD, GBP4, F9, BCR, CLEC4G, SDC1, SLIT2, ANXA11, PRSS27, TPT1, MAX, NTF3, FAP, CRX, NFKBIE, PHOSPHO1, PILRA, FOXO3, CSF2RA, IL36R, MSLN, MTPN, AXL, KRT14, SUSD1, TINAGL1, LYAR, PPM1A, DPT, WWP2, FOXO1, DGKZ, PDCD6, GGA1, ABHD14B, AIFM1, CDH2, RBP2, GRN, EGFR, DUSP3, IL19, STAT5B, RELT, SMPD1, THBS4, GNLY, STX4, FADD, B4GALT1, CDKN2D, FKBP5, PPP1R2, CXCL16, ILKAP, IL33R, MVK, KLK1, KLK4, SH2B3, GGT1, CLIP2, PLA2G1B, CSF3, MAP4K5, ACTN4, LAG3, DBI, USO1, COL9A1, AGER, ADGRE5, AHCY, GSTA1, CDH5, METAP1D, RGMA, BST2, CSF1, APRT, CCL24, TNFRSF10C, S100A11, VEGFA, PSG1, TMSB10, ROBO2, RANGAP1, SCARA5, EGF, GMPR, SMAD1, TNFRSF19, GNE, HS3ST3B1, MARCO, MMP9, SPP1, CTSV, OBP2B, SCARF2, NCF2, ACVRL1, NDRG1, TGFBI, KLK6, TBC1D23, EPHA10, TNFRSF4, CHMP1A, SELE, PADI4, VSTM2L, PI3, ITGB6, VNN2, CCL22, LRRC25, FLT1, PRTN3, OGN
Column: Datasheet2.xlsx-S5_Protein_LM_Screening-Supplementary_Table_5_Screening_of_the_association_between_each_protein_to_mean_cIMT_with_adjusted_linear_regression_models_LM

Genes (478): THBS4, LILRB4, TACSTD2, MED18, ABHD14B, CD207, HAVCR1, NFATC1, IL17D, GUSB, BPIFB1, CALCA, CES2, SSC5D, GDF2, PODXL2, TIGAR, COLEC12, GRN, FAP, ARNT, NDUFS6, FMNL1, CC2D1A, MPHOSPH8, SELP, CRACR2A, ANXA11, IL16, SMOC2, PSRC1, IRAK4, CEP20, CD5, DKK3, MEPE, CTSB, STK11, DUOX2, COL6A3, CRKL, SCARB2, LPCAT2, LEP, YES1, STK24, CBLN4, LTBP3, APEX1, TNFRSF8, CD2AP, SAMD9L, STC2, SCLY, HBEGF, CD63, FKBP4, IL12RB1, HS3ST3B1, SH2B3, AIFM1, EGFR, HSPA1A, IL32, PLTP, SH2D1A, RILP, SPINK5, TNFSF13, DNAJB8, IGFBP4, TXNRD1, CD302, B4GAT1, CD99L2, IL18R1, CALB1, ODAM, CEACAM5, PPP1R9B, PLA2G7, BAG6, CX3CL1, RTN4R, RABEPK, FUCA1, CCN4, SERPINE1, CXCL14, TNFRSF4, GLB1, HGF, RNF41, POLR2F, LBR, TMSB10, CCL5, FYB1, CD274, CCN5, JUN, LTBP2, TNFSF11, CRISP2, HEXIM1, NEFL, CTRB1, CD83, VIM, CD22, NFKBIE, ELOA, TNFSF13B, CEACAM3, F2R, AGRN, EIF4G1, BCR, ANXA5, ASGR1, IL5RA, KRT5, CASP2, TARBP2, PQBP1, CASP3, OGFR, KLK1, CASP10, DFFA, NPTX1, GHRHR, CCN1, KLK6, GPKOW, RTBDN, CEP85, PFKFB2, CERT1, CD164, GSTA3, EZR, SCGB1A1, BAIAP2, CXCL6, ARSB, RARRES2, FHIT, CST5, ACP5, BID, MPIG6B, CCL3, CD1C, CPVL, PRKRA, DPY30, TIA1, FGR, MITD1, GFRA3, PPP1R2, PON2, OMG, IL13RA1, DAG1, TACC3, MEGF10, CEP43, FOLR1, RET, MMP13, NME3, REN, ICAM1, TXLNA, ABL1, MLN, CDHR1, ZBTB16, CD300LG, CTSV, PAMR1, LAMP2, NOS3, PSIP1, NCAN, SRP14, KLB, METAP2, IL1RN, TFF1, TNFAIP8, TJAP1, DCN, CXCL17, MVK, DNAJA2, BCAN, DSG4, MOG, SCGN, ANXA3, ERBB2, CD69, BST1, ARHGAP25, ENTPD5, AMY2A, CST6, ICAM4, MMP12, SEZ6L, PADI4, INPPL1, NPPC, SPINT2, NAMPT, PON3, ANGPT2, ADM, MSLN, TNFRSF14, SCG3, LAT2, NADK, OGN, SMAD1, IGFBP2, CLUL1, PPM1A, DTX3, MZT1, GFRA1, TLR3, SKAP1, ACTA2, EFNA4, CCN3, SLAMF8, ATOX1, CSTB, ADH4, SESTD1, NCAM1, CBLIF, MMP10, CALCOCO1, DBI, HARS1, SFTPA1, TNFRSF9, PLA2G1B, ADGRG2, ERBIN, SSC4D, IL1RAP, TMPRSS5, IL2RA, CHGB, EREG, SCGB3A2, PLPBP, GBP2, NPTXR, RASSF2, ICA1, CDCP1, MIA, DPP6, CNPY4, USO1, CCL8, APLP1, SLIT2, STK4, CLEC4A, VEGFA, DAB2, LAIR1, FST, CD28, AXL, RBP5, BANK1, TNFSF12, IRAG2, ITGB6, DRG2, GAS6, AKR1C4, PLA2G2A, SORD, NTRK3, CPA1, GAL, IGFBP7, SRPK2, CD14, CNTNAP2, SPON2, SERPINB8, EDA2R, HSD11B1, ALCAM, STX4, DNMBP, SERPINB1, PRTN3, SIAE, PARP1, HNRNPK, IRAK1, GSTA1, PTPRN2, KLK10, CLEC1B, SIRT2, SIT1, MET, CA13, RRM2, TNFRSF1A, ATP5PO, MPI, CXCL16, KITLG, DNAJB1, EGLN1, SPINK1, PMVK, PREB, PRELP, NOTCH3, PLA2G10, IL18RAP, DCBLD2, CDH2, TGFBR3, FLT4, USP8, SEMA4D, ULBP2, CD6, SLITRK6, QDPR, TGFA, SOST, PAEP, HMOX1, FCRL3, IPCEF1, NELL2, RETN, DPP10, PTPN1, CSF3, BACH1, CDHR5, INHBC, PDCD1LG2, CRHBP, CDKN2D, LDLR, FEN1, TBC1D23, PDGFC, SNAP29, KIFBP, KLK11, PSPN, APRT, IGFBP1, WAS, MSR1, GYS1, GP2, GMPR, DPEP1, ART3, AXIN1, SMAD5, CDH3, CDHR2, AKT1S1, IL20, IGSF3, PRCP, RAB6B, ERP44, CD99, TCL1A, SNAP23, PPP1R12A, AGER, DDAH1, FURIN, KEL, CD4, CXCL13, ITGA5, SETMAR, HSPB6, KLRD1, SCAMP3, CDKN1A, PAG1, GZMA, AGRP, CRLF1, INPP1, SPINK6, FCAR, CRTAM, WNT9A, WFIKKN2, DSG2, OPTC, SCARF1, DDC, FUS, F7, RP2, ADGRG1, GGT1, XPNPEP2, MPO, MAD1L1, METAP1, S100A12, LSP1, CCL19, DCTN6, DCXR, TFF2, STAT5B, SMOC1, NPPB, IGFBP3, TREML2, FLI1, CPM, CRNN, CPB1, KLK14, FCRL6, PI3, CD200, AHCY, F11R, ING1, AMY2B, ADAMTS15, ENPP2, LY96, PGF, ADAM8, IKBKG, TRAF2, ATP6V1D, ACTN4, TFPI, CPA2, WWP2, SIGLEC1, VPS53, ITGB1BP2, ITGAV, ILKAP, TBCC, VPS37A, HCLS1, TNFSF14, PRL, GFAP, CPPED1, IMPA1, RRM2B
Column: Datasheet2.xlsx-S7_Summary_of_top_proteins-Supplementary_Table_7_Summary_of_proteins_selected_by_linear_regression_models_and_LASSO

Paper: PMC11480011
